Paper: PMC7188851
Source: Rummagene, which extracts columns of genes from supplementary tables. Genes are given as human symbols even where the study used another organism, and not in the table's order.

Column: 41598_2020_Article_63665.nxml--Overlap_with_coding_genes_in_the_human_genome
Caption: orthologous part in the chimpanzee and macaque genomes. The result is summarized in Table **1**  Summary of coding overlap in the human genome, and presence/absence of the detected eccDNA- and eltDNA-mediated duplications in the chimpanzee and macaque genomes—TCAF1ATMUGT2A1,UGT2A2ANKRD6, LYRM2, MDN1ARHGAP5ERCC6DNM1L, YARS2NAP1L1VPS36STARD9ZDHHC20MINDY2MYOCOSPDS5APABPC3STK31
Genes (13): DNM1L ARHGAP5 STK31 ATM THSD1 PABPC3 PRRC2C ZDHHC20 ERCC6 HAUS2 MINDY2 PCMTD2 PHLDA1

Column: 41598_2020_Article_63665.nxml--Presence_absence_in_Chimpanzee
Genes (11): NAP1L1 PRRC2C PABPC3 ATM PCMTD1 MINDY2 ZDHHC20 VPS36 ARHGAP5 TCAF1 ERCC6

Column: 41598_2020_Article_63665.nxml--Presence_absence_in_Macaque
Genes (13): ATM ERCC6 NAP1L1 ZDHHC20 PABPC3 MYOCOS PDS5A STK31 TCAF1 ARHGAP5 STARD9 VPS36 MINDY2

Column: 41598_2020_63665_MOESM3_ESM.xlsx-gene_overlap-Unnamed_8
Caption: See text and Table **S3**  Supplementary Information3
Genes (68): MRPL57 RAP2B SLC25A17 SLITRK5 PAX1 RXYLT1 FAM133A B3GALT2 FGD4 TRIM52 C21orf91 SERTM2 MMS22L OR4F29 PHLDA1 FMO4 OR4F16 PLGLB1 PXDNL PPDPFL SEC61G RRAGD TRIM43B PRSS12 NUBPL GRXCR1 UBE2K HS3ST3B1 POM121L12 GTF2E1 THSD1 ZFY OR4F17 HAUS2 PCDH9 PRR16 UGT2B4 SLC16A7 ORC5 OLFM3 GPD2 OR4F5 FAM221A NPAT ADAM10 CPAP GBP6 LRFN5 WNT9A BCHE MYT1 DRGX ADGRL4 LPIN1 TP53BP2 LRRTM4 RRM1 PLD5 PRDM7 TAS2R41 ZDHHC15 ADAM2 PARP15 CACNA1B PPP4R3C CPXCR1 VSIG4 GOLGA8B

Column: 41598_2020_63665_MOESM3_ESM.xlsx-gene_overlap-Unnamed_11
Caption: See text and Table **S3**  Supplementary Information3
Genes (73): TGIF2LX SRGAP1 OR4F3 STXBP5L PLGLB2 CHAT MDN1 DCAF8L2 FSCB CKAP2 KCTD8 IDO1 FTMT XPNPEP3 DEFB115 KLHL1 MICU2 YARS2 OR4F16 OR11H1 VSTM2A MAGEE2 PMP22 OR11H12 BBS10 CDAN1 SHCBP1 ARHGEF26 ADGRL2 GPC6 NPY COL11A1 OR4F29 FBXO28 MYOCOS CTAGE15 TAFA2 KMT2E TMEM132C CEP170 ZBBX ST18 GALNT5 KCNT2 CTAGE6 TRIM43 RNF111 DIAPH2 TGIF2LY SNTG1 N4BP2 AMER2 PLPP2 DUSP22 TRIB2 EGFR METTL14 UGT2A1 SAMD11 ZNF33B TTLL7 GJD2 LRRC8B WNT3A TMPRSS15 BET1L HEPH ALG13 REG3G POU3F2 PARP14 AKAP6 C11orf65
